Paper: PMC3029394
Source: Rummagene, which extracts columns of genes from supplementary tables. Genes are given as human symbols even where the study used another organism, and not in the table's order.

Column: pone.0016617.s001.xls-Up-regulated-Table_S1_Genes_up-regulated_by_SOX2_over-expression_2_0-fold
Caption: were down-regulated (<0.5-fold) by SOX2-over-expression in NUGC3 cells compared with in control GFP-over-expressing cells (**Table S1**)  List of genes up- (>2.0-fold) and down-regulated (<0.5-fold) by SOX2 over-expression.(XLS)  Click here for additional data file
Genes (294): ABI2 ADAM22 ADAM9 ADARB2 ADGRA3 ADM ALCAM AMD1 ANGPTL4 ANKRD44 ANXA2 APAF1 ARHGAP10 ARHGAP26 ARID5B ARSJ ASGR1 ATP11A BATF3 BAZ2B BBS7 BCL2 BCL6 BICD1 BRD2 BTG4 C1orf21 C3orf18 C6orf15 CALB1 CAV1 CAV3 CCDC71 CCDC88A CCPG1 CD109 CD55 CD69 CDH15 CEMIP2 CHIC2 CHMP4B CLU COL17A1 CPEB4 CRACD CRLF1 CSGALNACT2 CSNK1D CSRP2 CSTF2T CTSC CX3CL1 CXCL1 CXCL2 CXCL3 CXCL5 CXCL8 CYB5B CYP26B1 DACT3 DDHD1 DIPK1B DNAJC18 DOCK7 DST EDA EDEM1 EGR1 EIF4G3 ENAH ENPP1 EPB41L1 EPB41L5 EPDR1 ERP44 ESM1 EXOC6 F2RL1 F8 FADS1 FAM171B FAM221A FAM241A FAM8A1 FAR1 FBP1 FBXL16 FBXL17 FEM1C FNDC3B FOLR1 FOLR3 FRK FSD1 FST GAMT GCHFR GGH GJA3 GLS2 GPC4 GPR37 GRB14 GSN GULP1 HHEX HIPK2 HLA-DQB1 HOXB8 HSD17B1 HSPA5 ICA1L IDH1 IGF2 IGF2BP2 IL18R1 IL1R1 IL1R2 ITGAV ITGB8 JMY KCNK1 KITLG KLF12 KLF5 KLHL5 KLK10 KRT6C LAMC2 LARP1B LDLR LHFPL6 LMO2 LONRF2 LPCAT2 LRATD2 LRCH1 LRIG1 LRRC1 LTF LY96 LYPD1 MAGI1 MAGOH MAN1A2 MAP1B MARCKS MARK1 MBD2 MCTP2 MET MFHAS1 MLLT11 MLLT3 MON2 MUCL1 MVB12B MYB MYL5 NCOA7 NDRG4 NRG1 OSBPL11 OSBPL6 PALLD PARP8 PBX2 PCOLCE2 PDGFC PELI1 PFN2 PGAP1 PHACTR2 PHF20L1 PHF21A PHF8 PHKA1 PIKFYVE PITPNC1 PIWIL1 PLA2G10 PLAAT2 PLCB1 PNMA1 POFUT3 POGLUT3 PPM1K PPP1R14C PPP2R1B PPP3CC PRDM1 PRDM11 PRIM2 PRKAR2B PRKCA PROS1 PTGER4 PTPN4 PXK RAB28 RAB39B RAB3GAP1 RASA2 RASL11A RC3H2 REEP2 RFX3 RGCC RGS7 RIMBP2 RIMKLB RNASE1 RNASE4 RNF121 ROR2 RP2 RPS6KA3 RRN3 SATB1 SCG2 SERAC1 SERPINB4 SESTD1 SETD5 SGCE SGPP2 SH3BGRL SIK2 SIPA1L2 SIRT4 SLC12A2 SLC25A40 SLC39A7 SLC39A8 SLC7A11 SLPI SOCS1 SOX2 SPINK1 SPMAP2 SPP1 SRI SSBP2 ST3GAL5 ST6GAL1 ST6GALNAC3 STK33 STK38L STOM STX11 SULT2B1 SVIL SYNE2 TAF9B TCF7L2 TENT5A TGFB3 TGFBR2 THRB TIAM2 TLE2 TMEM25 TMTC3 TNFRSF18 TP53INP2 TRAK1 TSLP TTBK2 TUBB2B TXNRD1 UBE2E1 UGT1A6 UPRT USP33 USP54 VCX VCX2 VCX3A VDAC2 VLDLR VPS13B VWF WARS1 WNK4 WSB2 XPR1 ZDHHC11 ZNF443 ZNF451 ZNF462 ZNF529 ZSCAN5A ZXDA

Column: pone.0016617.s001.xls-Down-regulated-Table_S1_Genes_down-regulated_by_SOX2_over-expression_0_5-fold
Genes (297): ABCC3 ABTB3 ACAD10 ACP5 ADGRE1 ADGRF1 ADTRP AGMAT AKAP12 ALDH1L1 ALOX5AP ANGPT2 ANKRD22 ANXA6 APOBEC3C APOBEC3F APOBEC3G APOL1 APOL3 APOL6 ARHGDIB ARL14 ASB2 ASB9 ASPH ATL1 ATP10D ATP6V0A4 ATP8A2 AXL B3GNT3 BAIAP3 BDKRB2 BFSP1 BMP1 BRCA2 BRD3 BTN3A2 C11orf52 C1QTNF6 C1orf116 C20orf96 C3 C4BPB CALB2 CAPG CBX5 CCDC122 CCDC50 CCL5 CCRL2 CD68 CDA CDK9 CEACAM1 CENPT CEP128 CFB CLIC3 CLSPN CMTM7 COL13A1 COL4A6 COL6A2 COL8A1 COL9A2 CPA4 CPZ CSF2 CYB5R2 CYP4F11 CYP4F12 DCBLD2 DEFA3 DEFB1 DEFB103A DEPP1 DIAPH3 DIO3 DISC1 DKK3 DRC10 DYSF EBI3 EMP3 ENC1 EPHB6 ETS1 EXT1 FAM13A FANCM FBXL13 FCRLB FERMT3 FGD3 FGF5 FGL2 FMN1 FOSL1 FOXJ1 FRMD4A FXYD3 GBP1 GBP3 GDF15 GJB5 GLIPR1 GLIPR2 GM2A GNE GPR20 GPSM3 GRAMD1B GSTM3 GTF2IRD2 GZMB H4C13 H4C2 HCAR3 HKDC1 HLA-DMA HMGA1 HNMT HRH1 HSD11B1 HSD17B2 IER5L IFI27L2 IFIT2 IFIT3 IGFBP5 IGFBP7 IGSF9 IL1RN IL23A IL36G IL37 IL4I1 IL7R INPP4B ITGA2 JCAD KIAA0319L KIAA1217 KISS1 KRT14 KRT17 KRT34 KRT86 KYNU LAMA3 LAMA4 LARS1 LAT LOXL2 LPAR5 LRRC38 LTB MAMDC2 MB MBNL2 ME3 MEGF6 MGP MIA MME MMP9 MT1B MT1E MT1G MT1X MTSS1 MUC20 NANOS1 NAV1 NCF2 NDRG2 NFIX NGEF NME7 NOSTRIN NPLOC4 NPPB NPR1 NRP1 NT5E NTSR1 OASL P2RY6 PAEP PAPPA PAPSS2 PCSK9 PDE2A PDZK1IP1 PHLDA1 PHYHIP PIK3R3 PKD1L2 PLAC1 PLAC8 PLAT PLAU PLEKHA2 PLPP3 PLSCR4 PLXNA2 POU2F2 PPIL6 PROM2 PRR11 PRSS1 PTAFR PTX3 QPRT RAB27B RAC2 RASGRF1 RBP7 REN RFLNA RGS3 RHBDL2 ROBO4 RTN4RL1 RTP4 S100A8 S100A9 SAA1 SAA2 SAA4 SACK1A SAMD3 SCLT1 SERPINA3 SERPINA5 SERPINB13 SERPINB2 SERPINB7 SERPINE1 SERTAD4 SFN SH2D2A SH3TC2 SIGLEC15 SKA3 SLC24A3 SLC37A2 SLX4IP SMOC1 SMTN SNAI2 SOX7 SOX9 SPOCD1 STARD13 STING1 STMN3 STS SUN3 SVEP1 SYT1 TCN1 TEDC2 TFPI TGFBI THAP2 TICRR TIMP3 TLR3 TLR5 TM4SF19 TMEM107 TMEM40 TMEM63A TMEM71 TMEM92 TNF TOX2 TPCN1 TPM2 TRPV6 TSPAN1 TSPAN2 TTYH1 TUSC3 UBA7 WFDC2 WNT4 WNT7A XAF1 XRCC2 ZBED2 ZMIZ2 ZNF143 ZNF697 ZRANB3

Column: pone.0016617.s002.xls-Sheet1-Table_S2_Sequences_of_RT-PCR_primers_used_in_this_study
Caption: as described previously [10]. The primer sequences used for all genes are shown in **Table S2**  Sequences of RT-PCR primers used in this study.(XLS)  Click here for additional data file
Genes (13): APAF1 GAPDH GSN IL1R2 KRT6A LTF MMP9 PLAC1 PPP2R1B SERPINA5 SERPINB2 SERPINE1 SOX2
